Paper: PMC4931599
Source: Rummagene, which extracts columns of genes from supplementary tables. Genes are given as human symbols even where the study used another organism, and not in the table's order.

Column: tp2016101a.nxml--Gene_symbol
Caption: The top-ranking features selected across the three different studies following resampling are summarized in **Table 1**  The table reports the array probes that have higher probability of being selected following cross-validationUSP27XKIAA1477GANCAX747950MC4RBC043519ARHGAP15SHKBP1BTBD3SNUPNAK123141ZNF462hPerSLC15A2AK093513NTMKLF5ASB15DKFZp666F111BC047403MIMT1ZNF474MYOD1PPRC1PARLSCN2ASRRM1PSMA6BC016143KIAA1294HAT1MBIPPTPRGRAB33BCYB5R3hOAT4ZFP64SASH3BC009440UBIAD1MSX1TMEM106CBC033961PROX1syt14rFKSG42BC014150BLNKBC046483
Genes (32): PTPN9 ZFP64 SCN2A MAP6D1 SRRM1 SPTBN4 NDUFA5 PMAIP1 DEF6 MTOR NAA15 SNAPC1 PRORP NALF1 TMEM87A IDI1 SRD5A3 TIAM1 LOX FRMD4A FHIT ABCG1 ARHGAP15 IQCB1 ARPP19 KIF5A NTM ZIM2 ZNF518A POLDIP3 EYA4 DIS3

Column: tp2016101a.nxml--Gene_symbol_1
Genes (39): RAB3GAP2 TIAM1 SALL4 NDUFC1 YEATS2 BRMS1L HES7 ARGLU1 DCTN2 ZNF679 IDI1 SPTBN4 MYO5A NOL6 FRMD4A HNRNPA3 PRORP LOX DBX2 VDR ZIM2 KDR UMODL1 KYNU SLC25A12 BORA GOLGB1 IQUB NCMAP LDB1 CCBE1 OTOG PAGE4 VPS39 XPNPEP2 ZNF76 SCN3A ANGPTL7 HIF1A

Column: tp2016101a.nxml--Gene_symbol_2
Genes (33): PTPRG MSX1 PSMA6 NTM MYOD1 KLF5 SNUPN PPRC1 SLC22A11 BLNK SLC15A2 SYT16 TMEM106C ZNF462 ASB15 MC4R SHKBP1 RAB33B SASH3 GANC ZNF474 USP27X ARHGAP15 PROX1 BTBD3 PARL SRRM1 UBIAD1 SCN2A CYB5R3 MBIP HAT1 ZFP64
